Paper: PMC9665876
Source: Rummagene, which extracts columns of genes from supplementary tables. Genes are given as human symbols even where the study used another organism, and not in the table's order.

Column: Table1.xlsx-Table_S2-Table_S2_Expression_of_ORGS_in_gastric_cancer_samples
Genes (49): AIFM1 ALDH3B1 ANXA1 APOD AQP1 AXL BNIP3 CD36 CD38 COL1A1 CRYAB CYGB CYP1B1 DHFR EDNRA EPAS1 EZH2 FBLN5 GCH1 GPX1 GPX3 GPX7 HSPA1A HSPB1 HYAL2 ID1 IL1A JAK2 LIAS MSRB3 NOS3 NR4A3 PDGFRB PKD2 PRKAA2 PRKD1 PRNP PTGS2 PXDN RBPMS RCAN1 RHOB SCARA3 SMPD3 SNCA SOD3 TPM1 TREX1 UCP3
